Paper: PMC6240145 (part 8 of 16)
Gene lists read by software from the paper's tables and supplementary files (Rummagene). Names were converted to human gene symbols, whatever the organism studied; row order is not kept.

Column: EC-18-0329-s002.xlsx-OB_miRNA_targets-Unnamed_16
Caption: Supporting Data 1
Genes (2059): PPAN, RYBP, LRIG3, DCTN1, TAF8, GFM1, CSGALNACT1, PPP6C, EGR2, LAPTM4A, AHCTF1, GNA13, PIK3C3, FARP2, SNX12, ZRANB3, VHL, EMP3, ZC3H7A, NOB1, ARID4B, ANP32E, CUL4A, CSTF2, CBX5, PRXL2C, CHRAC1, PDXK, TYSND1, PRKDC, CCND1, KLHL9, LDLR, SESN2, ARIH2, AKAP11, PPP4R2, SUCO, ZNF134, SPTBN1, INS-IGF2, NR4A2, PRUNE2, MAPK7, MTMR9, RNF38, LARP4B, CDT1, ATG16L1, KMT2B, RRN3, CFL2, HSBP1, ZNF391, KANSL1L, ZNF880, CALCOCO2, AP1AR, RASA2, ATP5F1B, CSTF3, CAV1, NDEL1, LIMA1, RABIF, SYNCRIP, PPARD, TBC1D20, ZNFX1, RASL11B, KHSRP, MAPK9, ELK4, C2orf69, OGA, MARCKS, ARFGEF1, KYNU, AP2A2, HDDC2, H1-0, MTF1, TMEM43, TBC1D5, USPL1, AGPAT3, NUP62, POU2F1, ETV1, H4C13, TRPC4AP, ZBED1, TNFRSF10B, EGR1, POFUT1, LHFPL2, COMMD3, SCAMP5, SMC1A, PRKAR2B, ETF1, ZFHX3, PAF1, KPNB1, ARIH1, ECT2, MKRN1, GIGYF1, DROSHA, TLCD4, SLC25A44, EXOSC10, RNF128, ANKRD50, LONRF2, PTGES3, PDE7A, TUSC2, ZMYM5, KDM6B, ZCCHC14, C3orf38, MINK1, DNPH1, ZNF570, CSDE1, MACROH2A1, RAB14, LRRC57, TBC1D2B, KDM3B, SP1, TFAM, POLR3G, FOXQ1, AHRR, NACC2, TPBG, LRPAP1, RAB5B, CYB5D1, IKZF4, GCNT4, VLDLR, APLP2, RYK, H3C4, MYO1B, CFAP97, DDX39B, UEVLD, ATXN3, ECHDC1, C5orf22, N4BP1, PSMD11, GPS1, ZNF622, RPUSD3, RAN, CDK16, RAB21, B4GALT5, PIP4K2A, FBLN7, MFN2, VTA1, FBXO48, PBXIP1, NUP205, TMEM123, USP25, LRRC32, ACLY, PAFAH1B1, GPR137, KLF11, KBTBD6, MBD6, COG1, AKAP5, TBC1D24, SERBP1, DNAL1, FNBP1L, YWHAZ, POU3F2, PTGR3, SDCBP, COPS3, PLAGL2, HNRNPM, VPS72, PES1, MDM2, SLC35A1, RHOC, TRIM23, LMTK2, ATP6V1G1, IP6K1, DNAJB9, USP31, GRID2IP, CCDC25, PHC3, DCAF10, MYO9B, NPEPPS, ALG2, PPP6R3, LATS1, RSBN1L, NR3C2, TTF2, CRIPT, RC3H2, SYMPK, ADAR, MAPK8, MAPK6, SMAD6, UNK, UBE3A, BNIP2, RNPS1, MT-ATP6, ILF2, CEP57, H4C5, HOXB3, CKAP4, RRAGD, AGFG2, LAMA3, PATZ1, COX20, ALYREF, SEC23A, PIK3C2B, ACTB, TET2, POLR1B, SH2B3, ATXN2L, VAMP7, ACSL4, UBE2L3, MAP7, SBNO1, ZFAND1, CARNMT1, TMED7, NFAT5, YTHDC1, SASH1, MAT2A, STRN3, SIK1, CRK, POSTN, CELF2, SKIL, COA5, NRBF2, TNPO1, RNASEL, CALM1, PPP1CC, SLC38A1, NCAPD2, KAT7, BUD23, SH3PXD2A, ARID3A, ATXN7L3, JOSD1, KMT2D, RCCD1, SPRY4, TMEM138, CSF1, PELI1, CILK1, MOAP1, VAT1, CTCF, OXR1, CPNE1, WAC, MOSPD2, AAK1, PRICKLE2, LARP1, PPARA, SYBU, DMTF1, UBXN2A, E2F1, PTP4A2, ATPAF1, RABGGTB, ZNF805, NUP188, IGF2, UPF1, ENO1, NABP1, MCM5, ZNF410, ABCC5, BTN3A2, CLIP4, CNOT6L, NFATC3, PIGM, SEPTIN8, ENAH, RASSF3, MAL2, GDA, PRR15, PTPRK, H3C12, HNRNPUL1, MAGT1, MAPKBP1, ZNF417, CTDNEP1, MAP3K14, HLA-A, GPN3, SS18, GPATCH2, GCC2, PDK4, BRD1, SHTN1, PFKFB3, UBR4, METTL4, RPS6KA4, UGCG, FEZ2, EIF3E, PTGFRN, TRIP10, PROSER1, MATR3, CNST, FA2H, LDLRAP1, TMPO, LAPTM4B, NDRG1, NFIB, FBXL3, VBP1, GLI3, GDF15, MYBL1, SF3B3, MIOS, G2E3, NBPF11, RBM12B, LIF, DERL2, ADARB1, EPHA4, ITPKB, LIPT1, PAWR, FJX1, ABHD5, JAZF1, PRDM4, RPL15, FOXD1, TRAPPC10, TADA1, DSTN, GLO1, TCF4, PAFAH1B2, TBC1D30, PPP1R12A, RGMB, EZH2, GAPDH, TNKS2, ZNF793, PGAM1, KDM4C, SDC2, PPP2R5E, TP53, SCD5, FHIP2A, OBI1, TAF6, IFT22, H4C4, PSMG2, KCMF1, TACC1, ZBTB24, ALG10B, ZNF473, MAD2L1, SAMD9L, RPS6KA5, RHEBL1, REV3L, RAB8B, TNFAIP1, SOD2, ZNF81, CEP290, PRKCI, C1orf198, ELAC2, FAM167A, IFNAR1, LOXL1, AREL1, TMED8, BPNT2, MAVS, CLPTM1, USP34, CHIC1, STK17A, SLC2A3, CCNG2, EXPH5, NCKAP1, BCOR, NBPF10, MRPL10, BRI3BP, HIPK1, HOOK1, WFS1, FBXO11, FBXO46, PHLPP2, PKD1, RNF34, ARHGEF3, RIMKLA, SYNM, ZBTB37, CREBZF, SPOPL, PI3, EIF2B2, NF1, SLC7A11, KCTD20, HPS1, GBF1, PI4KB, RBM23, RBM26, STK17B, FASN, WEE1, SOWAHC, CA2, TMOD3, LHX4, RND3, RIT1, ANKFY1, GPATCH2L, RAB12, RPS27A, TENT4A, TAOK2, FKBP3, CNOT1, SLC39A14, CUL7, KIFBP, ZYG11A, KAT2B, FASTK, SLC22A3, RNF4, DDR2, ANKMY2, TULP3, PDE3B, TMOD2, RCHY1, SFMBT1, NHSL3, ABRAXAS1, CRTC2, PPM1H, POLE3, BNC2, TRAPPC2, KLHL23, ILF3, FEM1C, ITM2C, TXLNA, SPC25, ZNF800, CLINT1, ITGB8, CREB5, DECR2, HP1BP3, SREK1, RAE1, PDRG1, JMY, PURA, RASSF5, DUSP8, DNAJB11, ITPRID2, TRIM3, PITX1, PPTC7, TAOK3, COQ10B, USP46, MSMO1, MAN1C1, SERTAD2, FRMD4A, REST, CASP2, PRLR, RAB18, REEP3, PHF10, TMEM64, GAN, ZDHHC20, FIGN, USP15, TSG101, PKP4, TFG, TNFAIP3, H4C1, MID1, ZFHX4, PIKFYVE, NVL, ANAPC5, ZNF280B, HDGF, H3C1, RBM27, TGFBR3, TAGAP, PCNX1, PAK2, SLC40A1, SNAP29, CPS1, ZC3H12C, SMG1, ACSL3, BAMBI, ZNF875, MOB1A, RTCA, GRSF1, H3C3, LZIC, PDE12, MYLIP, NIBAN1, LY75, UBE2W, DPY30, WASF2, CAPN7, NBPF1, CETN3, CBX6, DSTYK, SYTL4, MPZL2, TENT4B, RPS6KA3, CCDC50, UBE2B, SLC22A23, KDM2A, DDX46, H2AZ2, PPP1R18, CELSR3, SUMF1, TBCC, MED21, MDM4, SH2B1, CBY1, FBXO21, CDK2AP1, RACGAP1, ZNF850, NR2C1, PRCP, RBPJ, PRKAB2, APBB2, NAPB, H3C6, SLC35A4, CACUL1, CMTR2, FMC1-LUC7L2, WDR48, DHDDS, STX16, SP4, MFAP3L, PKNOX1, LCOR, NRBP1, RRAS2, ARAP2, GNB4, AHSA1, TGFB1I1, CSRNP3, SET, TLN1, SGMS2, SLC15A4, ARHGAP32, BZW1, RORC, LMAN1, SPIN4, WASF3, CCNT2, MAPK13, SMAD5, ADIPOR1, UBIAD1, MED6, ATP6V0E1, COG8, ELOVL5, YLPM1, CTSS, DDX52, STAT3, FGF5, HMGA2, TCERG1, PANK1, RFC3, ZNF12, ZBTB34, LRP3, SCML2, CAMK2N1, CAPRIN2, SEMA7A, DCAF8, TSKU, UBE2E1, OSBPL3, TRAM1, CDHR1, CMTM3, GOLGB1, KMT5B, PIAS2, ARHGAP35, SOCS7, RB1, CDK17, ERLIN2, ZNF195, PANK3, JPT1, IL17RD, PIK3R1, RBL2, ADNP, CEP104, SLC4A1AP, EIF4G1, SDHAF2, TOLLIP, LMNB1, ECHS1, C2CD3, BMP8B, NBPF12, OSMR, HNRNPA0, PGP, PTTG1IP, SMU1, SEC11A, SUZ12, TIPARP, SYNE2, CWF19L1, NKIRAS1, TBCEL, VPS26A, CCDC88C, SRGAP1, FAF2, ASF1A, CROT, FOXF2, IGF1R, ZNF561, KIAA1191, SNAPIN, SLC35F5, G3BP1, TOMM70, PPP2CA, CDKN2C, GRB2, RPL7A, GSPT1, CYTH1, ZBTB43, SERP1, GOLIM4, WIPI2, NTHL1, ABCA3, PLEKHO2, PABPC4, TRAPPC14, RAPGEFL1, MAP3K2, DIDO1, NCAPH, SSH2, TPR, CUL5, MFN1, RAB22A, IRF9, PPP1R15B, EIF4G2, BBX, ZBTB39, CENPQ, MRTFB, PPM1G, FIGNL1, DCP2, SLC36A1, H4C9, ZNF207, COMMD6, TOB1, SIRAL2, LRCH3, RCC1, MRPL17, BICD2, TP53INP2, DEDD, CBX8, IFRD2, TTI1, DYRK2, SUN1, PAFAH1B3, PIP4K2C, ACVR1B, CCN1, C6orf120, PDLIM5, IPO7, VKORC1L1, MXI1, BBIP1, NUFIP2, KLF13, ZNF264, H3C14, GRAMD1A, EIF5A2, MTSS2, CPEB3, CREBRF, KLF10, KIF5A, ZFP36L1, ATAD2, DPP9, TNRC6C, RMDN3, SPAG9, ZNF217, WNK3, RSRP1, KLB, STK38, CNOT6, ZNF681, STRN4, PABPC4L, POLR1E, OSBPL8, WDR82, PPP1R3B, MICA, ZNF106, RAD23B, MASTL, SUFU, FRK, PTPDC1, MPG, DENND5B, CENPB, ZBTB5, PSD3, PHAF1, ZFYVE26, CRY2, SLC67A2, PGM2L1, SEMA4B, SESN3, TRAK2, ICE1, NIN, TSPYL1, EZH1, PHF1, SNX30, TET3, UBE2M, REEP5, PPP1R12B, PKMYT1, PCCB, LAMTOR1, CCDC86, BCL11B, FAM222B, RASD1, RBP1, WDR33, CRCP, SLC5A3, MRPL44, SIPA1L1, ZHX1, FHIP2B, MRPL19, MRPL51, SDE2, SND1, BABAM2, IGF2BP1, STC1, H4C16, NSD1, CDC37L1, SEC23IP, MTERF4, LRRC8D, POC1B-GALNT4, H4C3, F3, AIFM2, PRRX1, RNASEH2B, SLC24A2, ADAMTS9, CD164, WDR6, KIF5B, RAB5C, ZNF337, RPP40, USP7, ZKSCAN5, RIF1, CDC73, PARD6B, KLF12, PHF12, TRIM32, XBP1, CHKA, CERS2, TMED7-TICAM2, MIDEAS, RNF216, BPTF, MTPAP, CRIM1, PHLDA1, GTPBP2, PAXBP1, SLC7A6, STYX, PSAP, HSPA4L, SIN3A, KLHL8, ELK3, RORA, HYCC2, YWHAB, CD81, SP8, SLC61A1, ATP2A2, POLR2B, FNDC3B, MRPS2, IPO5, COPS2, LRIG1, DYRK1A, STK11, CCDC97, EXOSC6, BRMS1L, IBA57, NSRP1, COA8, CLN8, PARP1, MAPRE3, IRF2BP2, ZSWIM1, AFF4, NCAPG2, ARL6IP1, MZT1, DIAPH1, RAB9A, LCORL, HERC1, DUSP4, GTPBP10, HSPA8, NIPA1, DAPK3, EEF1G, CHD2, TES, PFKP, EEF1A1, SH3RF1, MTMR3, ZNF655, PRRG1, TAF4, JPH1, DHX34, RPA2, ARHGAP12, SMC4, UBE3C, FITM2, SAMD4B, CTSA, DDX6, KLHL24, MT-CO3, ZNF704, PPM1A, CCND2, PPP3R1, CDIN1, TMBIM6, SNX27, SNX16, WNT5A, PPP1R11, PPP2R5C, PALLD, GZF1, DDX5, DNM1L, NCOA7, HMGB3, EIF1AD, TXN, PRPF8, LRRC58, LGR4, AP3S2, NUP58, SDHC, HK1, HCN1, DDX18, SOCS1, BCORL1, UCHL5, METTL21A, FMN2, SAMD10, CXCL8, RUSC1, NDE1, BEND4, SPCS3, TMEM100, DBNL, ARHGAP5, H4C15, RUFY3, TMEM33, SSRP1, LASP1, CCDC47, TTPAL, ZNF224, HOXA6, LNPK, CDC16, ATL3, TLCD3A, GLCE, PAK1IP1, MAP1B, SYT17, SPTY2D1, CUL3, ZNF827, HARS1, KBTBD8, LAMTOR5, CCDC137, NUBP1, ZNF592, SCML1, ASB1, ANLN, MAD2L1BP, EP400, LPXN, ZBTB4, NHLH2, SH3GL1, ARHGEF10, FCHO2, CRYBG3, MED12L, ZNF362, COQ2, PEX5L, PSAT1, FAH, SMOC1, EIF3F, MAPK8IP1, DNMT3B, MITD1, GPR63, KCNH8, FEM1B, TRAK1, EID2B, EMSY, SNTB2, ARRDC4, TENT5C, MTFR2, PRKACB, TLE3, WDR89, TMEM168, TP53INP1, PCDH7, XPOT, OGFRL1, CIT, ZBTB3, KLHL15, HNRNPC, H4C2, ABCA1, HNRNPR, SNX25, SHCBP1, ZNF445, CNIH1, NHLRC3, ZIC2, ANO6, ZBTB21, MED17, ABL2, MSI2, KLHL20, C6orf62, RPL11, RPL27, CLIP1, PIK3R2, MBOAT2, SLC46A1, DNAJC13, BMPR2, ORMDL3, F11R, IQSEC2, MPHOSPH10, LAMP3, CERS6, FOXJ2, BCL11A, MAP3K9, TRIM68, EBP, RMND5B, PIAS4, BSCL2, SACK1D, ZBTB33, BCL6, PSMA4, ZFTA, C9orf40, UBR1, KLHDC2, PDGFB, JAK1, CCDC134, DYNC1LI2, HELZ, RANBP2, UGT2B15, SAR1B, MEX3D, KIF23, PYURF, C8orf34, COL4A2, ZMYM2, SMG6, PLEKHB2, PRKAR1A, PUM2, CBX3, PRR14L, UBN2, PGBD4, NAPEPLD, IFNAR2, CRELD2, RIMOC1, CNOT12, GABBR1, RAB30, CCT8, ARL5B, ZIC5, ICMT, LSM14A, ZFYVE9, NSMAF, NBL1, FURIN, SLK, SERINC3, AMBRA1, NSD2, MEIOC, RNF44, MYO1E, ATF2, ACTR3, VEZT, ZHX3, H4C14, CPPED1, EHBP1, GSK3B, TYW5, MYO19, MAP3K8, UQCRC1, PRPF40A, NONO, IFFO2, CD274, DZIP3, RUFY2, HSD17B7, DUSP5, ABHD13, RNF213, ANAPC11, KLF3, ACD, ZNF738, ZNF280D, FRMD6, CAP1, MCMBP, ZNF551, VCPIP1, CMIP, ERBIN, ATG3, MCRIP1, OGFOD1, RBSN, MTHFD2, RNF167, GDF11, RNF145, FERMT2, SQSTM1, KAT6A, PRKAA2, NIPBL, PCMTD1, BMP2, KMT2C, MESD, UTP14C, APPL1, MAGEF1, FGL2, SLC25A37, ANXA7, PKD2, NDUFS2, ATP6V1F, SMG7, LRATD2, RABEP1, ARHGAP1, ECE2, PTPN4, DMXL1, NOTCH2, SEPTIN3, USP21, NSUN7, CLTC, NUCKS1, CPT2, BRWD3, CAMK2N2, CEP120, CALD1, TET1, ELMO2, EPM2AIP1, UNC45A, TNFRSF21, IGFBP5, RAC1, ASCC3, ENPP5, CRISPLD2, FAM219B, SRSF1, YTHDF1, SOX4, ZBTB9, CCT5, CYSTM1, C19orf47, PKIB, RBBP7, MTPN, SMARCC1, XPO4, HIF1A, SLAIN2, SOCS5, CCDC71L, TSC1, PRNP, MORF4L2, PREX1, MICB, DPH5, SLC48A1, H2AC25, UBE2D3, ANP32B, SLC30A7, BCL2L11, TNRC6B, ZNF507, HERPUD1, HBP1, YIF1B, CCN2, TUBD1, TUBB4B, WDR26, SOBP, SLC25A28, TM9SF3, KIF14, SUPT16H, RETREG3, NARS1, SSX2IP, FAM169A, RPL30, MRPL3, ZNF322, SRSF6, EPHB4, PCNX4, FAM91A1, SLC4A7, HEG1, KMT2E, NUP42, GINM1, MEF2A, LNPEP, NPM1, URI1, GPR107, NPLOC4, NBPF20, DUSP2, RNF2, CYBRD1, DKK3, RUNX3, KCNK2, BIRC5, ARL1, TMEM127, TRMT10C, RNF220, PDE3A, PAPOLA, PURB, NR2C2AP, HAUS8, CUL1, MCL1, USP32, TSC22D2, HAPSTR1, CLUH, CORO1C, FUCA2, MACF1, DDHD1, USP16, HSP90AA1, ARPC2, FOXRED2, TMX3, RBM12, GPBP1L1, MAST2, FKBP1A, RGMA, CPA4, SLC71A1, GOLPH3, CEP97, SERPINE2, MTCL2, PDZD11, METTL14, POGK, GOLGA1, ZSCAN26, SH3BP5, GTF2H3, TYW2, ZNF318, SGMS1, OSR1, EEIG1, SENP1, MAP3K13, VEGFA, NCEH1, ITPRIP, CAMTA1, YOD1, PPT1, NCOR1, IRX3, CDK4, KDM3A, PNISR, POLE, YTHDF3, ATXN1, NFE2L2, SKI, FBXL5, TBCE, ALG13, ARCN1, DCAF1, BBS10, SEC16A, RCAN1, NECAP1, FZD6, CHD8, DPP8, F2R, USP3, HYOU1, KRT10, BYSL, FBXO28, FZD3, NFATC2IP, ARSJ, FSTL1, CLSTN1, TRA2B, NFIA, CLIC4, YRDC, SLC9A6, MAP3K5, SHOC2, CDC40, UBE2A, ZNF385A, MOSMO, RNF139, PSMA7, MARCHF7, INIP, UHMK1, PDZD8, CDC6, C1QBP, ELAVL1, IGFBP3, SCD, GNAI3, HMGXB4, ZNF664, MAN1A2, LIX1L, KTI12, PPP6R2, MICALL1, PBX3, RRM2, FKBP14, YWHAQ, SLC39A6, LMCD1, ZNF148, DESI2, SLC19A1, ROCK2, CTBP1, F2RL1, FRMPD4, MAGEB1, SLC16A6, KDM5B, BTN3A1, EIF4A2, CUX1, KIAA0930, SUSD1, RAP1B, RBM28, GAB1, URB2, PCGF2, UBC, RNF150, ZFYVE21, HUS1, BMAL2, CEP350, ADIPOR2, HNRNPDL, PBRM1, PRMT5, MANBA, B4GALT3, UNG, UBXN7, BAZ2A, CMPK1, MAPK1, TUFT1, TRIM65, PTAR1, ZNF678, CISH, NUAK1, SDAD1, NOL8, SATB2, NPAT, ERAP1, HUWE1, IRF1, ACTR2, ZNF19, ZC3H10, ICAM4, STK35, NETO2, TENT5A, ELOA, UNKL, MVK, CAPN15, EPS15L1, ZMIZ1, NUP153, CITED2, RPP14, PDPK1, FADS1, PUDP, ZNF384, FAM168B, GPR157, SUSD6, SCO1, CD2AP, H2AX, DDX21, NDUFA6, WIZ, GMNN, WIPF2, DHCR24, ARL4A, AKAP10, RBM15B, ALKBH4, TNRC6A, MORF4L1, PXK, ZNF202, FRS2, EPB41L4B, GTF3C4, H4C8, ZFP91, FAF1, ADNP2, ZDHHC17, BCDIN3D, SAMD12, GSKIP, CPSF6, SP9, SH3BP4, DNAJC28, ZBTB18, TMEM167A, TRPS1, MED13L, UBAP1, METAP2, MRPL24, PMAIP1, MAST4, ZNF680, PCID2, MARK2, RUNX1, SEMA6A, IGF2R, PTBP2, HNRNPL, ZNF431, ZNF543, FOXJ3, SGTB, DCTN6, ANKRD13C, UBE2O, EFCAB14, DNM3, DEPDC1, ERO1A, PCYT1A, STC2, CDC42BPB, PRPF19, CDC50A, NSD3, PRC1, ZMPSTE24, CELSR2, WDR4, PARVA, RBBP8, CBX2, LTAP1, C18orf32, IER3, APH1A, GXYLT1, DHX33, BAG2, KLHL28, NAA30, GFPT1, CHML, ZBED3, GREB1, PSMD4, PHC2, PHTF2, C2CD2, NLK, HNRNPD, MIER3, DAB2IP, RAPH1, FOSL2, H4C12, VMA21, VPS13C, BTG2, H3C2, SOCS6, TMEM242, TRPM1, FOXO1, ZNF367, KPNA2, ZC3H4, SERPINE1, ZNF714, CHD9, SLC38A2, NFE2L1, GRHL2, PKN2, TMEM219, PCGF3, PPP1R36, ATP1B3, MAP7D1, CDCA4, NR2C2, TOPORS, PKIA, H2BC5, AKTIP, EIF5, ZNF451, NR4A1, TNPO3, PRRG4, ZNF43, MSANTD4, ATP2B1, BACH1, PAPOLG, HMCES, APAF1, ZNF143, SLC16A14, GPR137B, RHOF, CDKN1B, MYC, MPRIP, TMEM214, PXYLP1, MCF2L, GNA12, TMCO1, RPL9, ELL2, SAMD8, DAB2, LAMC1, TMEM181, VCL, TRIM8, NCOA3, SFXN1, SYNRG, BAP1, DVL3, ZBTB38, TTC9, PAM, RBM34, ADAM9, SH3GLB1, H3C13, MON1B, NUDT21, ATP6V1D, SSH1, CCDC6, ZNF236, OSGIN2, AQP3, TAOK1, THAP1, PGAP1, STX6, DCP1A, ABAT, IGSF3, BRAF, KATNAL1, ZNF138, NFIC, ZNF813, WDR1, PRR5, RCSD1, RPS6KA6, ZBTB7A, CAV2, B2M, CIC, ABCB7, MOB1B, GPR137C, PLXNA4, PCDHGB6, VGLL3, FKBP7, ANKRD29, MAF1, PNKD, H3C15, RNH1, TMEM245, TSN, DPY19L3, LATS2, CTC1, KLF9, YPEL1, CHAF1A, RTF2, GAK, ZNF180, HECTD2, PRDX3, LIMK1, GPR6, ORAI1, LTBP1, NRAS, CS, UBN1, DYRK3, ZBTB41, ARL9, APPBP2, NUDT3, OTUD4, P2RY1, TMCC1, IDH1, CANX, HTR2C, TBC1D7, MARCHF6, PIK3R3, PABPC1, EIF4G3, ANKRD52, CAND1, MSL1, U2SURP, VANGL1, CDC5L, ODR4, DUSP18, DNAJC27, ZNF281, RIC1, ZC3H11A, GGNBP2, SCAMP2, ZRANB1, BRIX1, PPP2R2A, AJUBA, ULK1, SH3GLB2, EIF4E, PITPNA, SEC14L1, CHMP3, UBE2Q2, SMAD4, NUP107, UBE3B, ZNF598, TPRG1L, CNOT7, PLEKHM1, APOOL, CSNK1A1, TBC1D13, POLQ, TCF7L1, SLC29A2, SYAP1, DCTN4, MCM3, YY1, FAM3C, TANC1, LUZP1, EGLN3, PLAG1, SRPK1, LMBR1, JUN, AKT3, LRP1, SASS6, DMKN, PELO, BTRC, OTUD7B, HCCS, CLOCK, PFN2, MTDH, MKNK2, FST, AHNAK, EAPP, CELF1, RNF125, RPS23, ITPA, FICD, DHRS3, SMAD2, FAM199X, RICTOR, PPIL2, CENPF, TGFBR2, TMEM25, FGD4, OTUD1, SON, ARL4C, ANKRD11, CD46, GNPDA2, DPH6, TELO2, ITPRIPL2, PGAM5, LBR, XYLT2, CWC22, PBX1, ZNF76, ARMC8, NBPF14, ANKH, ADD1, USP11, DCAF7, FXR1, SAMTOR, MIMS1, ESS2, IRAK1BP1, SACS, GCH1, RLIM, DAZAP2, ZNF490, MLLT6, WDR37, PFAS, SETD7, TGOLN2, CHST3, ROBO1, RNF217, H4C11, MAP3K4, DMAC2, PXDN, ARMC1, ACIN1, KDELR2, FNIP1, LYST, SLC30A1, AP1G1, ADAMTS1, EIF2S1, CLDND1, LSM14B, ZNF587B, GPD2, H3C11, RAB11FIP1, SRSF2, TAX1BP1, SFT2D2, MKLN1, PABPC3, PHIP, MAPKAP1, EVA1C, USP28, MIDN, OPA3, SPRED1, TUT1, SFXN5, TBC1D9, PTPN7, DHX40, PLEKHA1, ATP9A, FBXO31, MARK1, TRIP6, SYPL1, DAPK1, CHTOP, FYCO1, TMEM9B, LRCH1, BTG3, TBC1D15, RNF103, RBBP6, SIPA1L2, MOXD1, FOXC1, MKI67, SPATA2, LINS1, TMEM18, AGPAT5, VCP, HIPK3, ABHD2, WDR3, UNC119B, SLC41A1, ZNF107, HSD17B4, ZNF706, FAM117A, EFNB2, SEC22C, FMNL2, UBE2J1, DST, CNOT4, GPR176, PNMA1, PLPP1, C8orf33, TMEM200C, SNX9, PTPRD, USF3, CTNNA1, CHD4, KLHL2, OCRL, UBQLN1, MRE11, NPIPA7, ATE1, RAPGEF1, PCNP, PSMC1, SEMA4C, MEGF9, CXorf38, NMD3, RRP1B, CCDC51, APP, BTBD7, CAPN9, CBLN3, CDKN1A, MED28, PPP2R1A, UBAP2L, RAB7A, ANKIB1, BTBD10, FLAD1, EXOC1, GNS, TMEM209, TBX3, ZNF770, M6PR, PYGL, TMEM267, STAU1, STXBP5, FKTN, CALHM5, CNTNAP2, THAP7, PSMB4, EPHA7, CSNK1G1, COA7, SPATA7, DYNC1H1, REXO2, POLR2A, SEPHS1, TUBGCP3, UBR5, PRDX6, ITFG1, PTEN, CCNB1, ENTPD4, GGA3, TXNIP, CASP8, RSBN1, FBXW2, MBD2, CD200R1, SLC31A1, GNG12, EPRS1, POLR1F
